Paper: PMC10958197
Gene lists read by software from the paper's tables and supplementary files (Rummagene). Names were converted to human gene symbols, whatever the organism studied; row order is not kept.

Column: fphar-15-1274442.nxml-TABLE_3-Gene
Genes (8): ATP1A2, CYP2C19, GRID2, GRM7, PDE4D, SPOPL, TJP1, TNFRSF11A
